Paper: PMC6607944
Gene lists read by software from the paper's tables and supplementary files (Rummagene). Names were converted to human gene symbols, whatever the organism studied; row order is not kept.

Column: Data_Sheet_1.docx-4-Cytokine
Caption: (eBioscience, CA, USA) was used as per manufacturer's instructions. Antibodies used are listed in **Supplementary Table 1**  Click here for additional data file
Genes (11): TNF, IL9, IL10, IL2, IL5, IL22, IL17F, IL4, IL17A, IL6, IL13
